Paper: PMC6643896
Source: Rummagene, which extracts columns of genes from supplementary tables. Genes are given as human symbols even where the study used another organism, and not in the table's order.

Column: 2303.nxml--Gene
Caption: internal branches and several terminal branches showed evidence of positive selection after FDR correction (**Table 3**)  Selective pattern analyzed by Branch-site modelGSTA1GSTA4GSTM1GSTT1GSTT2GSTP2GSTO1GSTZ1HPGDS
Genes (7): GSTA1, GSTM1, GSTO1, GSTO2, GSTP1, GSTT2, GSTZ1

Column: 2303.nxml--Genes
Genes (8): GSTA1, GSTA4, GSTM1, GSTO1, GSTT1, GSTT2, GSTZ1, HPGDS
